Paper: PMC12625987
Gene lists read by software from the paper's tables and supplementary files (Rummagene). Names were converted to human gene symbols, whatever the organism studied; row order is not kept.

Column: pnas.2511042122.sapp.pdf-8-Target
Genes (8): CD9, CGB3, GAPDH, GCM1, ITGB1, LGALS3, SYN1, SYN2

Column: pnas.2511042122.sapp.pdf-9-Target
Genes (5): CD9, IGF1R, INSR, ITGB1, NCAM1

Column: pnas.2511042122.sd01.xlsx-run_1_norm-Gene_Names_primary
Genes (610): AARS1, ABCE1, ABCG2, ACACA, ACLY, ACTA1, ACTB, ACTN1, ACTN4, ACTR2, ACTR3, ADAM10, ADAM15, ADAM17, ADAM9, ADAR, ADH5, AGXT, AHCY, AHCYL1, AHNAK, AHSG, AKAP8, AKR1A1, AKR1B1, ALDH2, ALDH7A1, ALDOA, ALPG, ALPL, ALPP, ANO6, ANP32E, ANXA2, ANXA5, ANXA6, APEX1, APOE, ARF4, ARID3A, ARL6IP5, ASNS, ATP1A1, ATP1B1, ATP1B3, ATP2A2, ATP5F1A, ATP5F1B, ATP5F1C, ATP6V1B2, BCAM, BCAP31, BSG, BST2, C3orf52, CA12, CALR, CANX, CAP1, CAPZA1, CAPZB, CBX3, CCN1, CCT2, CCT3, CCT4, CCT5, CCT6A, CCT7, CCT8, CD276, CD40, CD47, CD55, CD59, CD81, CD9, CDC42, CDCP1, CDH1, CDH5, CDK1, CDK2, CEMIP2, CFL1, CHCHD3, CHD4, CLDN6, CLDND1, CLEC1A, CLIC1, CLIC3, CLIC4, CLMP, CLTC, CNNM4, COL17A1, COL6A3, COPA, COPB1, CORO1C, CORO2A, CPNE3, CPOX, CPSF6, CRISPLD2, CS, CSE1L, CSF1R, CSF2RA, CSRP1, CTNNA1, CTNNB1, CTNND1, CTPS1, CYB5R1, CYP11A1, DAG1, DARS1, DCBLD2, DDOST, DDR1, DDX1, DDX21, DDX39B, DDX3X, DDX46, DDX5, DHX15, DHX9, DNAJA1, DNAJA2, DPEP1, DSC2, DSG2, DSP, DSTN, ECE1, ECHS1, EEF1A1, EEF1G, EEF2, EFNA1, EFNB1, EFTUD2, EGFR, EIF2AK2, EIF4A1, EIF4A3, EIF4G1, EIF5, EIF5A, EMD, ENG, ENO1, ENTPD2, EPCAM, EPHB4, EPPK1, EPRS1, ERBB2, ERBB3, ERP29, ERP44, ERVH48-1, EWSR1, EZR, F11R, F2, F5, FADS2, FASN, FAT2, FBL, FBLN1, FGFR1, FGFR2, FHL2, FKBP10, FKBP4, FLNA, FLNB, FLT4, FOLR1, FSCN1, FUBP1, FUBP3, FUS, FZD6, GALNT2, GANAB, GAPDH, GCN1, GFPT1, GLDC, GLRX5, GLUD1, GNAI3, GNB2, GNL3, GOLM1, GPC1, GPC4, GSN, GSTP1, H1-3, H1-4, H1-5, H3C15, H4C1, HADHA, HAVCR1, HM13, HMGA1, HNRNPA0, HNRNPA1, HNRNPA2B1, HNRNPA3, HNRNPD, HNRNPDL, HNRNPF, HNRNPH1, HNRNPH2, HNRNPH3, HNRNPK, HNRNPL, HNRNPM, HNRNPR, HNRNPU, HSD17B10, HSP90AA1, HSP90AB1, HSP90B1, HSPA1B, HSPA2, HSPA4, HSPA5, HSPA8, HSPA9, HSPD1, HSPE1, HSPH1, HTRA4, HYOU1, IARS1, IARS2, ICAM1, ICOSLG, IDH2, IGF1R, IGF2BP3, IGSF3, IGSF8, IL1RAP, IL6ST, ILF2, ILF3, IMMT, IMPDH2, INSR, IPO7, IQGAP1, ITGA1, ITGA2, ITGA3, ITGA5, ITGA6, ITGAV, ITGB1, ITGB4, ITGB5, ITIH3, JAM3, JUP, KARS1, KHDRBS1, KHSRP, KLRG2, KPNA2, KPNB1, LAMA1, LAMA5, LAMB1, LAMC1, LARS1, LASP1, LDHA, LDHB, LGALS1, LGALS3, LIMA1, LIN28B, LMAN1, LMAN2, LMNA, LMNB1, LNPEP, LPCAT1, LRP1, LRRC59, LRRC8A, LRRC8D, LSR, LYPD3, M6PR, MAGED2, MAPRE1, MARS1, MARVELD2, MAT2A, MATR3, MCAM, MCCC1, MCM2, MCM3, MDH1, MDH2, MGST3, MMP14, MMP15, MMP2, MOGS, MPZL1, MT-CO2, MTHFD1, MUC4, MXRA8, MYADM, MYH10, MYH9, MYL12B, MYL6, NAGK, NARS1, NASP, NCSTN, NECTIN1, NECTIN2, NECTIN4, NID1, NLRP2, NONO, NOP56, NOP58, NOTCH1, NOTCH2, NPEPPS, NPM1, NPTN, NSUN2, NUCLEOLIN, OLA1, OSMR, P4HA1, P4HB, PA2G4, PABPC1, PABPC4, PAICS, PARP1, PBXIP1, PC, PCBP1, PCBP2, PCCA, PCK2, PDCD6IP, PDHA1, PDIA3, PDIA4, PDIA5, PDIA6, PEBP1, PFKL, PFKP, PFN1, PGK1, PHB1, PHB2, PHGDH, PKM, PKP3, PLAUR, PLEC, PLXNA1, PLXNA2, PLXNB2, POR, PPA1, PPIA, PPIB, PPP1CA, PPP2CA, PPP2R1A, PRDX1, PRDX2, PRDX3, PRDX5, PRDX6, PRKCSH, PRKDC, PRMT1, PRMT5, PRNP, PROCR, PRPF8, PRSS8, PSAP, PSAT1, PSMA6, PSMC1, PSMC2, PSMC3, PSMC5, PSMC6, PSMD1, PSMD12, PSMD13, PSMD2, PSMD3, PTBP1, PTGES3, PTK7, PTPN1, PTPRF, PTPRM, PTPRU, PVR, PXN, QARS1, RAB10, RAB11A, RAB1A, RAB6A, RAB7A, RAC1, RACK1, RAN, RAP1A, RARS1, RBBP4, RBM14, RBM4, RBM47, RBMX, RCC2, RCN1, RCN2, RHOA, RPL10, RPL10A, RPL11, RPL13, RPL13A, RPL14, RPL15, RPL17, RPL18, RPL18A, RPL19, RPL21, RPL23, RPL23A, RPL24, RPL27, RPL27A, RPL28, RPL3, RPL31, RPL32, RPL34, RPL35A, RPL36, RPL36A, RPL4, RPL5, RPL6, RPL7, RPL7A, RPL8, RPLP0, RPN1, RPN2, RPS10, RPS11, RPS12, RPS13, RPS14, RPS16, RPS17, RPS18, RPS19, RPS2, RPS23, RPS27A, RPS27L, RPS3, RPS3A, RPS4X, RPS5, RPS6, RPS7, RPS9, RPSA, RRBP1, RSL1D1, RTCB, RTRAF, RUVBL1, S100A11, SDC4, SDHA, SDK2, SEC22B, SEMA4C, SEMA7A, SERPINB9, SERPINC1, SERPINH1, SF3B2, SFPQ, SHMT2, SLC16A1, SLC16A3, SLC19A1, SLC1A3, SLC1A5, SLC25A13, SLC25A3, SLC25A4, SLC25A5, SLC29A1, SLC2A1, SLC2A3, SLC30A1, SLC39A10, SLC3A2, SLC44A2, SLC5A6, SLC7A5, SMPDL3B, SND1, SNRNP200, SNRPD3, SNU13, SOAT1, SORT1, SPTBN1, SRP68, SRRT, SRSF6, SRSF9, SSB, SSRP1, STIP1, STRAP, TACSTD2, TAGLN2, TARDBP, TCP1, TECR, TENM3, TFRC, THBS1, TINAGL1, TKT, TLN1, TMED10, TMED9, TMEM154, TMX1, TNPO1, TOMM70, TOP2A, TPBG, TPM4, TRA2B, TRIM28, TSLIG3B, TSPAN14, TUBA1C, TUBA4A, TUBB, TUBB6, TUFM, TXNDC5, UBA1, UGDH, UGP2, ULBP3, UPF1, USP14, VAPA, VARS1, VCP, VDAC1, VDAC2, VDAC3, VGLL1, VRK1, VSIR, VTCN1, WDR1, WFS1, XRCC5, XRCC6, YARS1, YWHAE, YWHAQ, YWHAZ

Column: pnas.2511042122.sd01.xlsx-run_1_enriched-Gene_Name; pnas.2511042122.sd01.xlsx-run_1_competed-Gene_Name
Genes (609): AARS1, ABCE1, ABCG2, ACACA, ACLY, ACTA1, ACTB, ACTN1, ACTN4, ACTR2, ACTR3, ADAM10, ADAM15, ADAM17, ADAM9, ADAR, ADH5, AGXT, AHCY, AHCYL1, AHNAK, AHSG, AKAP8, AKR1A1, AKR1B1, ALDH2, ALDH7A1, ALDOA, ALPG, ALPL, ALPP, ANO6, ANP32E, ANXA2, ANXA5, ANXA6, APEX1, APOE, ARF4, ARID3A, ARL6IP5, ASNS, ATP1A1, ATP1B1, ATP1B3, ATP2A2, ATP5F1A, ATP5F1B, ATP5F1C, ATP6V1B2, BCAM, BCAP31, BSG, BST2, C3orf52, CA12, CALR, CANX, CAP1, CAPZA1, CAPZB, CBX3, CCN1, CCT2, CCT3, CCT4, CCT5, CCT6A, CCT7, CCT8, CD276, CD40, CD47, CD55, CD59, CD81, CD9, CDC42, CDCP1, CDH1, CDH5, CDK1, CDK2, CEMIP2, CFL1, CHCHD3, CHD4, CLDN6, CLDND1, CLEC1A, CLIC1, CLIC3, CLIC4, CLMP, CLTC, CNNM4, COL17A1, COL6A3, COPA, COPB1, CORO1C, CORO2A, CPNE3, CPOX, CPSF6, CRISPLD2, CS, CSE1L, CSF1R, CSF2RA, CSRP1, CTNNA1, CTNNB1, CTNND1, CTPS1, CYB5R1, CYP11A1, DAG1, DARS1, DCBLD2, DDOST, DDR1, DDX1, DDX21, DDX39B, DDX3X, DDX46, DDX5, DHX15, DHX9, DNAJA1, DNAJA2, DPEP1, DSC2, DSG2, DSP, DSTN, ECE1, ECHS1, EEF1A1, EEF1G, EEF2, EFNA1, EFNB1, EFTUD2, EGFR, EIF2AK2, EIF4A1, EIF4A3, EIF4G1, EIF5, EIF5A, EMD, ENG, ENO1, ENTPD2, EPCAM, EPHB4, EPPK1, EPRS1, ERBB2, ERBB3, ERP29, ERP44, ERVH48-1, EWSR1, EZR, F11R, F2, F5, FADS2, FASN, FAT2, FBL, FBLN1, FGFR1, FGFR2, FHL2, FKBP10, FKBP4, FLNA, FLNB, FLT4, FOLR1, FSCN1, FUBP1, FUBP3, FUS, FZD6, GALNT2, GANAB, GAPDH, GCN1, GFPT1, GLDC, GLRX5, GLUD1, GNAI3, GNB2, GNL3, GOLM1, GPC1, GPC4, GSN, GSTP1, H1-3, H1-4, H1-5, H3C15, H4C1, HADHA, HAVCR1, HM13, HMGA1, HNRNPA0, HNRNPA1, HNRNPA2B1, HNRNPA3, HNRNPD, HNRNPDL, HNRNPF, HNRNPH1, HNRNPH2, HNRNPH3, HNRNPK, HNRNPL, HNRNPM, HNRNPR, HNRNPU, HSD17B10, HSP90AA1, HSP90AB1, HSP90B1, HSPA1B, HSPA2, HSPA4, HSPA5, HSPA8, HSPA9, HSPD1, HSPE1, HSPH1, HTRA4, HYOU1, IARS1, IARS2, ICAM1, ICOSLG, IDH2, IGF1R, IGF2BP3, IGSF3, IGSF8, IL1RAP, IL6ST, ILF2, ILF3, IMMT, IMPDH2, INSR, IPO7, IQGAP1, ITGA1, ITGA2, ITGA3, ITGA5, ITGA6, ITGAV, ITGB1, ITGB4, ITGB5, ITIH3, JAM3, JUP, KARS1, KHDRBS1, KHSRP, KLRG2, KPNA2, KPNB1, LAMA1, LAMA5, LAMB1, LAMC1, LARS1, LASP1, LDHA, LDHB, LGALS1, LGALS3, LIMA1, LIN28B, LMAN1, LMAN2, LMNA, LMNB1, LNPEP, LPCAT1, LRP1, LRRC59, LRRC8A, LRRC8D, LSR, LYPD3, M6PR, MAGED2, MAPRE1, MARS1, MARVELD2, MAT2A, MATR3, MCAM, MCCC1, MCM2, MCM3, MDH1, MDH2, MGST3, MMP14, MMP15, MMP2, MOGS, MPZL1, MT-CO2, MTHFD1, MUC4, MXRA8, MYADM, MYH10, MYH9, MYL12B, MYL6, NAGK, NARS1, NASP, NCSTN, NECTIN1, NECTIN2, NECTIN4, NID1, NLRP2, NONO, NOP56, NOP58, NOTCH1, NOTCH2, NPEPPS, NPM1, NPTN, NSUN2, NUCLEOLIN, OLA1, OSMR, P4HA1, P4HB, PA2G4, PABPC1, PABPC4, PAICS, PARP1, PBXIP1, PC, PCBP1, PCBP2, PCCA, PCK2, PDCD6IP, PDHA1, PDIA3, PDIA4, PDIA5, PDIA6, PEBP1, PFKL, PFKP, PFN1, PGK1, PHB1, PHB2, PHGDH, PKM, PKP3, PLAUR, PLEC, PLXNA2, PLXNB2, POR, PPA1, PPIA, PPIB, PPP1CA, PPP2CA, PPP2R1A, PRDX1, PRDX2, PRDX3, PRDX5, PRDX6, PRKCSH, PRKDC, PRMT1, PRMT5, PRNP, PROCR, PRPF8, PRSS8, PSAP, PSAT1, PSMA6, PSMC1, PSMC2, PSMC3, PSMC5, PSMC6, PSMD1, PSMD12, PSMD13, PSMD2, PSMD3, PTBP1, PTGES3, PTK7, PTPN1, PTPRF, PTPRM, PTPRU, PVR, PXN, QARS1, RAB10, RAB11A, RAB1A, RAB6A, RAB7A, RAC1, RACK1, RAN, RAP1A, RARS1, RBBP4, RBM14, RBM4, RBM47, RBMX, RCC2, RCN1, RCN2, RHOA, RPL10, RPL10A, RPL11, RPL13, RPL13A, RPL14, RPL15, RPL17, RPL18, RPL18A, RPL19, RPL21, RPL23, RPL23A, RPL24, RPL27, RPL27A, RPL28, RPL3, RPL31, RPL32, RPL34, RPL35A, RPL36, RPL36A, RPL4, RPL5, RPL6, RPL7, RPL7A, RPL8, RPLP0, RPN1, RPN2, RPS10, RPS11, RPS12, RPS13, RPS14, RPS16, RPS17, RPS18, RPS19, RPS2, RPS23, RPS27A, RPS27L, RPS3, RPS3A, RPS4X, RPS5, RPS6, RPS7, RPS9, RPSA, RRBP1, RSL1D1, RTCB, RTRAF, RUVBL1, S100A11, SDC4, SDHA, SDK2, SEC22B, SEMA4C, SEMA7A, SERPINB9, SERPINC1, SERPINH1, SF3B2, SFPQ, SHMT2, SLC16A1, SLC16A3, SLC19A1, SLC1A3, SLC1A5, SLC25A13, SLC25A3, SLC25A4, SLC25A5, SLC29A1, SLC2A1, SLC2A3, SLC30A1, SLC39A10, SLC3A2, SLC44A2, SLC5A6, SLC7A5, SMPDL3B, SND1, SNRNP200, SNRPD3, SNU13, SOAT1, SORT1, SPTBN1, SRP68, SRRT, SRSF6, SRSF9, SSB, SSRP1, STIP1, STRAP, TACSTD2, TAGLN2, TARDBP, TCP1, TECR, TENM3, TFRC, THBS1, TINAGL1, TKT, TLN1, TMED10, TMED9, TMEM154, TMX1, TNPO1, TOMM70, TOP2A, TPBG, TPM4, TRA2B, TRIM28, TSLIG3B, TSPAN14, TUBA1C, TUBA4A, TUBB, TUBB6, TUFM, TXNDC5, UBA1, UGDH, UGP2, ULBP3, UPF1, USP14, VAPA, VARS1, VCP, VDAC1, VDAC2, VDAC3, VGLL1, VRK1, VSIR, VTCN1, WDR1, WFS1, XRCC5, XRCC6, YARS1, YWHAE, YWHAQ, YWHAZ

Column: pnas.2511042122.sd01.xlsx-run_1_enriched_and_competed-Unnamed_0
Genes (590): AARS1, ABCE1, ABCG2, ACACA, ACLY, ACTA1, ACTB, ACTN1, ACTN4, ACTR2, ACTR3, ADAM10, ADAM15, ADAM17, ADAM9, ADAR, ADH5, AGXT, AHCY, AHCYL1, AHNAK, AHSG, AKAP8, AKR1A1, AKR1B1, ALDH2, ALDH7A1, ALDOA, ALPG, ALPL, ALPP, ANO6, ANP32E, ANXA2, ANXA5, ANXA6, APEX1, APOE, ARF4, ARID3A, ARL6IP5, ASNS, ATP1A1, ATP1B1, ATP1B3, ATP2A2, ATP5F1A, ATP5F1B, ATP6V1B2, BCAM, BCAP31, BSG, BST2, C3orf52, CA12, CALR, CANX, CAP1, CAPZB, CBX3, CCT2, CCT3, CCT4, CCT5, CCT6A, CCT7, CCT8, CD276, CD40, CD55, CD59, CD81, CD9, CDC42, CDCP1, CDH1, CDH5, CDK1, CDK2, CEMIP2, CFL1, CHD4, CLDN6, CLEC1A, CLIC1, CLIC3, CLIC4, CLMP, CLTC, CNNM4, COL17A1, COL6A3, COPA, COPB1, CORO1C, CORO2A, CPNE3, CPOX, CPSF6, CRISPLD2, CS, CSE1L, CSF1R, CSF2RA, CSRP1, CTNNA1, CTNNB1, CTNND1, CTPS1, CYB5R1, CYP11A1, DAG1, DARS1, DDOST, DDR1, DDX1, DDX21, DDX39B, DDX3X, DDX46, DDX5, DHX15, DHX9, DNAJA1, DNAJA2, DSC2, DSG2, DSP, DSTN, ECE1, ECHS1, EEF1A1, EEF1G, EEF2, EFNA1, EFNB1, EFTUD2, EGFR, EIF2AK2, EIF4A1, EIF4A3, EIF4G1, EIF5, EIF5A, EMD, ENG, ENO1, ENTPD2, EPCAM, EPHB4, EPPK1, EPRS1, ERBB2, ERBB3, ERP29, ERP44, ERVH48-1, EWSR1, EZR, F11R, F2, F5, FADS2, FASN, FAT2, FBL, FBLN1, FGFR1, FGFR2, FHL2, FKBP10, FKBP4, FLNA, FLNB, FLT4, FOLR1, FSCN1, FUBP1, FUBP3, FUS, GALNT2, GANAB, GAPDH, GCN1, GFPT1, GLDC, GLRX5, GLUD1, GNAI3, GNB2, GNL3, GOLM1, GPC1, GPC4, GSN, GSTP1, H1-3, H1-4, H1-5, H3C15, H4C1, HADHA, HAVCR1, HM13, HMGA1, HNRNPA0, HNRNPA1, HNRNPA2B1, HNRNPA3, HNRNPD, HNRNPDL, HNRNPF, HNRNPH1, HNRNPH2, HNRNPH3, HNRNPK, HNRNPL, HNRNPM, HNRNPR, HNRNPU, HSD17B10, HSP90AA1, HSP90AB1, HSP90B1, HSPA1B, HSPA2, HSPA4, HSPA5, HSPA8, HSPA9, HSPD1, HSPE1, HSPH1, HTRA4, HYOU1, IARS1, IARS2, ICAM1, ICOSLG, IDH2, IGF1R, IGF2BP3, IGSF3, IGSF8, IL1RAP, ILF2, ILF3, IMMT, IMPDH2, INSR, IPO7, IQGAP1, ITGA1, ITGA2, ITGA3, ITGA5, ITGA6, ITGAV, ITGB1, ITGB4, ITGB5, ITIH3, JAM3, JUP, KARS1, KHDRBS1, KHSRP, KLRG2, KPNA2, KPNB1, LAMA1, LAMB1, LAMC1, LARS1, LASP1, LDHA, LDHB, LGALS1, LGALS3, LIMA1, LIN28B, LMAN1, LMAN2, LMNA, LMNB1, LNPEP, LPCAT1, LRP1, LRRC59, LRRC8A, LRRC8D, LSR, LYPD3, M6PR, MAGED2, MAPRE1, MARS1, MARVELD2, MAT2A, MATR3, MCAM, MCCC1, MCM2, MCM3, MDH2, MGST3, MMP14, MMP15, MMP2, MOGS, MPZL1, MT-CO2, MTHFD1, MUC4, MXRA8, MYADM, MYH9, MYL12B, MYL6, NAGK, NARS1, NASP, NCSTN, NECTIN1, NECTIN2, NECTIN4, NID1, NLRP2, NONO, NOP56, NOP58, NOTCH1, NOTCH2, NPEPPS, NPM1, NPTN, NSUN2, NUCLEOLIN, OLA1, OSMR, P4HA1, P4HB, PA2G4, PABPC1, PABPC4, PAICS, PARP1, PBXIP1, PC, PCBP1, PCBP2, PCK2, PDCD6IP, PDHA1, PDIA3, PDIA4, PDIA5, PDIA6, PEBP1, PFKL, PFKP, PFN1, PGK1, PHB1, PHB2, PHGDH, PKM, PKP3, PLAUR, PLEC, PLXNA2, PLXNB2, POR, PPA1, PPIA, PPIB, PPP1CA, PPP2CA, PPP2R1A, PRDX1, PRDX2, PRDX3, PRDX5, PRDX6, PRKCSH, PRKDC, PRMT1, PRMT5, PRNP, PROCR, PRPF8, PRSS8, PSAP, PSAT1, PSMA6, PSMC2, PSMC3, PSMC5, PSMC6, PSMD1, PSMD13, PSMD2, PSMD3, PTBP1, PTGES3, PTK7, PTPN1, PTPRF, PTPRU, PVR, PXN, QARS1, RAB10, RAB11A, RAB1A, RAB6A, RAB7A, RAC1, RACK1, RAN, RAP1A, RARS1, RBBP4, RBM14, RBM4, RBM47, RBMX, RCC2, RCN1, RCN2, RHOA, RPL10, RPL10A, RPL11, RPL13, RPL13A, RPL14, RPL15, RPL17, RPL18, RPL18A, RPL19, RPL21, RPL23, RPL23A, RPL24, RPL27, RPL27A, RPL28, RPL3, RPL31, RPL32, RPL34, RPL35A, RPL36, RPL36A, RPL4, RPL5, RPL6, RPL7, RPL7A, RPL8, RPLP0, RPN1, RPN2, RPS10, RPS11, RPS12, RPS13, RPS14, RPS16, RPS17, RPS18, RPS19, RPS2, RPS23, RPS27A, RPS27L, RPS3, RPS3A, RPS4X, RPS5, RPS6, RPS7, RPS9, RPSA, RRBP1, RSL1D1, RTCB, RTRAF, RUVBL1, S100A11, SDC4, SDHA, SDK2, SEC22B, SEMA4C, SEMA7A, SERPINB9, SERPINC1, SERPINH1, SF3B2, SFPQ, SHMT2, SLC16A1, SLC16A3, SLC19A1, SLC1A3, SLC1A5, SLC25A13, SLC25A3, SLC25A4, SLC25A5, SLC29A1, SLC2A1, SLC2A3, SLC30A1, SLC39A10, SLC3A2, SLC44A2, SLC5A6, SLC7A5, SMPDL3B, SND1, SNRNP200, SNRPD3, SNU13, SOAT1, SORT1, SPTBN1, SRP68, SRRT, SRSF6, SRSF9, SSB, SSRP1, STIP1, STRAP, TACSTD2, TAGLN2, TARDBP, TCP1, TECR, TENM3, TFRC, THBS1, TINAGL1, TKT, TLN1, TMED10, TMED9, TMX1, TNPO1, TOMM70, TOP2A, TPBG, TPM4, TRA2B, TRIM28, TSPAN14, TUBA1C, TUBA4A, TUBB, TUBB6, TUFM, TXNDC5, UBA1, UGDH, UGP2, ULBP3, UPF1, USP14, VAPA, VARS1, VCP, VDAC1, VDAC2, VDAC3, VGLL1, VRK1, VSIR, VTCN1, WDR1, WFS1, XRCC5, XRCC6, YARS1, YWHAE, YWHAQ, YWHAZ

Column: pnas.2511042122.sd01.xlsx-run_2_norm-Gene_Names_primary; pnas.2511042122.sd01.xlsx-run_2_enriched-Gene_Name; pnas.2511042122.sd01.xlsx-run_2_competed-Gene_Name
Genes (361): ABCD3, ABCE1, ACLY, ACTB, ACTBL2, ACTG2, ACTN1, ACTN4, ADAM10, ADAM17, ADAM9, ADH5, AGXT, AHCY, AHCYL1, AHNAK, AKAP8, AKR1B1, ALB, ALDH7A1, ALDOA, ALPG, ALPP, ANO6, ANP32E, ANXA2, ARF4, ARID3A, ARL6IP5, ATP1A1, ATP1B3, ATP5F1A, ATP5F1B, ATP6V1A, BCAM, BCAP31, BSG, C4A, CA12, CALR, CANX, CCT2, CCT3, CCT4, CCT5, CCT6A, CCT7, CCT8, CD276, CD40, CD47, CD55, CD9, CDC42, CDC50A, CDH1, CDH5, CEMIP2, CFL1, CLDN6, CLIC1, CLIC3, CLMP, CLTC, CNN2, COPG1, CRISPLD2, CS, CSE1L, CSRP1, CSRP2, CTNNA1, CTNNB1, CTNND1, CYB5R1, DAG1, DARS1, DDX21, DDX39A, DDX3X, DDX5, DHX9, DNAJA2, DSG2, DSP, DSTN, ECE1, EEF1A1, EEF1E1, EEF2, EFNA1, EFNB1, EGFR, EIF2AK2, EIF2S1, EIF4A1, EIF4A3, EIF5A, EMD, ENG, ENO1, EPCAM, EPRS1, ERBB2, ERBB3, ERVH48-1, EWSR1, F11R, F2, F5, FASN, FAT2, FBL, FBLN1, FKBP4, FLNA, FLNB, FLVCR1, FOLR1, FSCN1, FUBP3, FUS, GALNT2, GAPDH, GFPT1, GNAI3, GNB2, GNL3, GPC1, GPC4, GSTP1, H1-0, H1-4, H1-5, H3-4, H4C1, HNRNPA0, HNRNPA1, HNRNPA2B1, HNRNPA3, HNRNPC, HNRNPD, HNRNPF, HNRNPH1, HNRNPH2, HNRNPH3, HNRNPK, HNRNPL, HNRNPM, HNRNPU, HSP90AA1, HSP90AB1, HSP90B1, HSPA1B, HSPA2, HSPA5, HSPA8, HSPA9, HSPD1, HSPE1, HTRA4, HYOU1, IARS1, ICAM1, IGF1R, IGSF3, IGSF8, IL1RAP, ILF2, IMPDH2, INSR, ITGA1, ITGA2, ITGA5, ITGA6, ITGAV, ITGB1, ITGB4, JAM3, JUP, KHDRBS1, KHSRP, KPNB1, LAMB1, LDHB, LGALS1, LGALS3, LIN28B, LMAN2, LMNA, LNPEP, LRRC8A, LRRC8D, LSR, LYPD3, M6PR, MARVELD2, MATR3, MCAM, MCCC1, MCM3, MDH2, MGST3, MLEC, MMP14, MMP15, MMP2, MPZL1, MTHFD1, MXRA8, MYADM, MYH9, MYL6, NCSTN, NECTIN1, NECTIN2, NECTIN4, NLRP2, NONO, NOP58, NPM1, NPTN, NUCLEOLIN, OLA1, OLR1, P4HB, PA2G4, PAICS, PC, PCBP1, PCCA, PDIA3, PDIA4, PDIA6, PFKL, PFKP, PFN1, PGK1, PHB1, PHB2, PHGDH, PKM, PLAUR, PLEC, PLXNA2, PLXNB2, POR, PPIA, PPP1CA, PRDX1, PRDX2, PRDX5, PRKDC, PRMT1, PROCR, PRPF8, PSMC1, PSMC2, PSMC3, PSMC4, PSMC6, PSMD13, PSMD2, PSMD3, PTBP1, PTPRF, PTPRU, QARS1, RAB11A, RAB7A, RAC1, RACK1, RALY, RAN, RARS1, RBM14, RCC2, RP2, RPL10A, RPL11, RPL13, RPL15, RPL18, RPL18A, RPL21, RPL23, RPL24, RPL3, RPL32, RPL34, RPL4, RPL6, RPL7, RPL7A, RPLP0, RPN1, RPS11, RPS13, RPS16, RPS2, RPS27A, RPS3, RPS3A, RPS4X, RPS5, RPS7, RPS9, RPSA, RRBP1, RUVBL1, RUVBL2, SDC4, SDK2, SEC22B, SEC61A1, SEMA4C, SEMA7A, SERPINB9, SERPINC1, SERPINE1, SERPINH1, SFPQ, SLC16A1, SLC16A3, SLC25A3, SLC29A1, SLC2A1, SLC2A3, SLC30A1, SLC39A10, SLC3A2, SLC44A2, SLC7A5, SMPDL3B, SORT1, SYNCRIP, TAGLN2, TCP1, TECR, TENM3, TFRC, THBS1, TMED10, TMX1, TOMM70, TOP2A, TPBG, TRIM28, TSPAN14, TUBA1B, TUBB, TUBB4B, TUFM, TXNDC5, VCP, VDAC2, VGLL1, VLDLR, VSIR, WDR1, XRCC6

Column: pnas.2511042122.sd01.xlsx-run_2_enriched_and_compted-Unnamed_0
Genes (345): ABCD3, ABCE1, ACLY, ACTB, ACTBL2, ACTG2, ACTN1, ACTN4, ADAM10, ADAM17, ADH5, AHCY, AHCYL1, AHNAK, AKAP8, AKR1B1, ALB, ALDH7A1, ALDOA, ALPG, ALPP, ANO6, ANP32E, ANXA2, ARF4, ARID3A, ARL6IP5, ATP1A1, ATP1B3, ATP5F1A, ATP5F1B, ATP6V1A, BCAM, BCAP31, BSG, C4A, CA12, CALR, CANX, CCT2, CCT3, CCT4, CCT5, CCT6A, CCT7, CCT8, CD276, CD40, CD47, CD55, CD9, CDC42, CDH1, CDH5, CEMIP2, CFL1, CLDN6, CLIC1, CLMP, CLTC, CNN2, COPG1, CRISPLD2, CS, CSE1L, CSRP1, CSRP2, CTNNA1, CTNNB1, CTNND1, CYB5R1, DAG1, DARS1, DDX21, DDX39A, DDX3X, DDX5, DHX9, DNAJA2, DSG2, DSP, DSTN, ECE1, EEF1A1, EEF1E1, EEF2, EFNA1, EFNB1, EGFR, EIF2AK2, EIF2S1, EIF4A1, EIF4A3, EIF5A, EMD, ENG, ENO1, EPCAM, EPRS1, ERBB2, ERVH48-1, EWSR1, F11R, F2, F5, FASN, FAT2, FBL, FBLN1, FKBP4, FLNA, FLNB, FLVCR1, FOLR1, FSCN1, FUBP3, FUS, GALNT2, GAPDH, GFPT1, GNAI3, GNB2, GNL3, GPC1, GPC4, GSTP1, H1-0, H1-4, H1-5, H3-4, H4C1, HNRNPA0, HNRNPA1, HNRNPA2B1, HNRNPA3, HNRNPC, HNRNPD, HNRNPF, HNRNPH1, HNRNPH2, HNRNPH3, HNRNPK, HNRNPL, HNRNPM, HNRNPU, HSP90AA1, HSP90AB1, HSP90B1, HSPA1B, HSPA2, HSPA5, HSPA8, HSPA9, HSPD1, HSPE1, HTRA4, HYOU1, IARS1, ICAM1, IGF1R, IGSF3, IGSF8, IL1RAP, ILF2, IMPDH2, INSR, ITGA1, ITGA2, ITGA5, ITGA6, ITGAV, ITGB1, ITGB4, JAM3, JUP, KHSRP, KPNB1, LAMB1, LDHB, LGALS1, LGALS3, LIN28B, LMNA, LRRC8A, LSR, LYPD3, M6PR, MARVELD2, MATR3, MCAM, MCCC1, MCM3, MDH2, MGST3, MLEC, MMP14, MMP15, MMP2, MPZL1, MTHFD1, MXRA8, MYADM, MYH9, MYL6, NCSTN, NECTIN1, NECTIN2, NECTIN4, NLRP2, NONO, NOP58, NPM1, NPTN, NUCLEOLIN, OLA1, OLR1, P4HB, PA2G4, PAICS, PC, PCBP1, PDIA3, PDIA4, PDIA6, PFKL, PFKP, PFN1, PGK1, PHB1, PHB2, PHGDH, PKM, PLAUR, PLEC, PLXNA2, PLXNB2, POR, PPIA, PPP1CA, PRDX1, PRDX2, PRDX5, PRKDC, PRMT1, PRPF8, PSMC1, PSMC2, PSMC3, PSMC4, PSMC6, PSMD13, PSMD3, PTBP1, PTPRF, PTPRU, QARS1, RAB11A, RAB7A, RACK1, RALY, RAN, RARS1, RBM14, RCC2, RP2, RPL10A, RPL11, RPL13, RPL15, RPL18, RPL18A, RPL21, RPL23, RPL24, RPL3, RPL32, RPL34, RPL4, RPL6, RPL7, RPL7A, RPLP0, RPN1, RPS11, RPS13, RPS16, RPS2, RPS27A, RPS3, RPS3A, RPS4X, RPS5, RPS7, RPS9, RPSA, RRBP1, RUVBL1, RUVBL2, SDC4, SDK2, SEC22B, SEC61A1, SEMA4C, SERPINB9, SERPINC1, SERPINE1, SERPINH1, SFPQ, SLC16A1, SLC16A3, SLC25A3, SLC2A1, SLC2A3, SLC30A1, SLC39A10, SLC3A2, SLC44A2, SLC7A5, SMPDL3B, SORT1, SYNCRIP, TAGLN2, TCP1, TECR, TENM3, TFRC, THBS1, TMED10, TMX1, TOMM70, TOP2A, TRIM28, TSPAN14, TUBA1B, TUBB, TUBB4B, TUFM, TXNDC5, VCP, VDAC2, VGLL1, VLDLR, VSIR, WDR1, XRCC6

Column: pnas.2511042122.sd01.xlsx-shared_protein_comparison-gene_name
Genes (246): ABCE1, ACLY, ACTB, ACTN1, ACTN4, ADAM10, ADAM17, ADH5, AHCY, AHCYL1, AKR1B1, ALPG, ALPP, ANO6, ANP32E, ANXA2, ARF4, ARID3A, ATP1A1, ATP1B3, ATP5F1B, BCAM, BCAP31, BSG, CA12, CANX, CCT3, CCT4, CCT5, CCT6A, CCT7, CCT8, CD276, CD40, CD55, CD9, CDC42, CDH1, CDH5, CEMIP2, CFL1, CLDN6, CLIC1, CLMP, CLTC, CRISPLD2, CSE1L, CSRP1, CTNNA1, CTNNB1, CTNND1, DAG1, DARS1, DDX3X, DDX5, DHX9, DNAJA2, DSG2, DSTN, ECE1, EEF1A1, EEF2, EFNA1, EFNB1, EGFR, EIF2AK2, EIF4A1, EIF4A3, EIF5A, EMD, ENG, EPCAM, ERBB2, ERVH48-1, EWSR1, F11R, F2, F5, FASN, FAT2, FBL, FBLN1, FKBP4, FLNA, FLNB, FOLR1, FSCN1, GALNT2, GFPT1, GNAI3, GNB2, GNL3, GPC1, GPC4, GSTP1, HNRNPA0, HNRNPA1, HNRNPA2B1, HNRNPA3, HNRNPD, HNRNPF, HNRNPH1, HNRNPH3, HNRNPK, HNRNPL, HNRNPU, HSP90AA1, HSP90AB1, HSP90B1, HSPA2, HSPA8, HSPA9, HSPD1, HYOU1, IARS1, ICAM1, IGF1R, IGSF3, IGSF8, IL1RAP, IMPDH2, INSR, ITGA1, ITGA2, ITGA5, ITGA6, ITGAV, ITGB1, ITGB4, JAM3, JUP, KHSRP, KPNB1, LGALS3, LRRC8A, LSR, LYPD3, M6PR, MARVELD2, MATR3, MCAM, MCM3, MDH2, MMP14, MMP15, MMP2, MPZL1, MTHFD1, MXRA8, MYADM, MYH9, MYL6, NCSTN, NECTIN1, NECTIN2, NECTIN4, NLRP2, NOP58, NPTN, OLA1, P4HB, PAICS, PCBP1, PDIA3, PDIA4, PFKP, PFN1, PHB1, PHGDH, PKM, PLAUR, PLEC, PLXNA2, PLXNB2, PPP1CA, PRDX1, PRDX2, PRKDC, PRMT1, PRPF8, PSMC3, PSMC6, PSMD13, PSMD3, PTBP1, PTPRF, PTPRU, QARS1, RAB11A, RAB7A, RACK1, RAN, RARS1, RCC2, RPL11, RPL18A, RPL23, RPL3, RPLP0, RPS11, RPS16, RPS27A, RPS3, RPS3A, RPS4X, RPS5, RPSA, SDC4, SDK2, SEC22B, SEMA4C, SERPINB9, SERPINC1, SERPINH1, SFPQ, SLC16A1, SLC16A3, SLC2A1, SLC2A3, SLC30A1, SLC39A10, SLC3A2, SLC44A2, SLC7A5, SMPDL3B, TAGLN2, TCP1, TECR, TENM3, TFRC, THBS1, TMED10, TMX1, TOMM70, TOP2A, TRIM28, TSPAN14, TUBB, TUFM, TXNDC5, VCP, VDAC2, VGLL1, VSIR, WDR1, XRCC6

Column: pnas.2511042122.sd01.xlsx-surfaceome_v_gal-3-Unnamed_0
Genes (116): ACTB, ACTN1, ACTN4, ADAM10, AHCYL1, AKR1B1, ALPG, ANXA2, ATP1A1, ATP1B3, ATP5F1B, BSG, CD276, CD55, CD9, CDC42, CDH1, CDH5, CEMIP2, CFL1, CLDN6, CLIC1, CLMP, CTNNA1, CTNNB1, CTNND1, DAG1, DDX3X, DSG2, ECE1, EEF1A1, EGFR, EMD, ENG, ERBB2, ERVH48-1, EWSR1, F11R, F2, F5, FBLN1, FLNB, FOLR1, FSCN1, GALNT2, GNAI3, GNB2, GNL3, GPC4, GSTP1, HNRNPA2B1, HNRNPU, HSP90AA1, HSP90AB1, HSP90B1, HSPA2, HSPA8, HSPD1, IGF1R, IGSF3, IGSF8, ITGA1, ITGA5, ITGA6, ITGAV, ITGB1, ITGB4, JAM3, JUP, LGALS3, LSR, LYPD3, MCAM, MMP14, MMP15, MMP2, MPZL1, MXRA8, MYADM, NCSTN, NECTIN1, NECTIN2, NECTIN4, NPTN, P4HB, PDIA3, PDIA4, PKM, PLAUR, PLEC, PLXNB2, PRDX1, RAB11A, RACK1, RCC2, RPS27A, RPSA, SDK2, SEC22B, SEMA4C, SERPINB9, SERPINC1, SERPINH1, SLC16A1, SLC16A3, SLC2A1, SLC2A3, SLC30A1, SLC3A2, SLC44A2, SLC7A5, SMPDL3B, TFRC, TMED10, TMX1, WDR1
